Paper: PMC11241012
Gene lists read by software from the paper's tables and supplementary files (Rummagene). Names were converted to human gene symbols, whatever the organism studied; row order is not kept.

Column: ijms-25-07062.nxml-Table_1-Gene
Genes (29): JAK2 IRGM SOCS5 GAK ITGB3 FIS1 IRF8 USP15 TIMP3 TYK2 PARK7 CDH1 PTGER4 STAT3 IRF1 ALDH2 LACC1 ACADM SOCS1 ULK1 PTPN2 PRDM1 FOXO1 LRRK2 PDK1 UBASH3A ITGAL MAPT ATG16L1
